Source: Rummagene, which extracts columns of genes from supplementary tables. Genes are given as human symbols even where the study used another organism, and not in the table's order.

Genes (8): ABHD2, DCAF7, DICER1, FGF2, GSK3B, NACC2, NFIB, NR3C1
Column: DataSheet1.docx-2-Gene_name
Caption: Click here for additional data file

Genes (9): ABHD2, CEP43, DCAF7, DICER1, FGF2, GSK3B, NACC2, NFIB, NR3C1
Column: DataSheet1.docx-3-Gene
Caption: Click here for additional data file

Genes (7): ABHD2, DCAF7, DICER1, FGF2, GSK3B, NACC2, NFIB
Column: fgene-13-1066118.nxml--A; fgene-13-1066118.pdf-6-A
Caption: also co-occur with NACC2, DCAF7 and FGF2 genes (OR is three; p < 0.001) (**Table 6**)  Co-occurrence analysis of hub genes of prostate cancers*NFIBNACC2DICER1CEP43DCAF7NR3C1GSK3B

Genes (7): CEP43, DCAF7, DICER1, GSK3B, NACC2, NFIB, NR3C1
Column: fgene-13-1066118.nxml--B; fgene-13-1066118.pdf-6-B
Caption: also co-occur with NACC2, DCAF7 and FGF2 genes (OR is three; p < 0.001) (**Table 6**)  Co-occurrence analysis of hub genes of prostate cancers*NFIBNACC2DICER1CEP43DCAF7NR3C1GSK3B

Genes (10): BMERB1, CAMTA1, CAPN15, CXCL12, GSK3B, LDHA, MEIS2, PFN1, UBFD1, ZNF516
Column: fgene-13-1066118.pdf-4-Target_gene

Paper: PMC9708707
